Source: Rummagene, which extracts columns of genes from supplementary tables. Genes are given as human symbols even where the study used another organism, and not in the table's order.

Genes (2055): A2ML1, AAK1, ABCA5, ABCB4, ABCD2, ABHD17A, ABHD17B, ABHD8, ABI1, ABLIM1, ABR, ABTB3, ACACA, ACAP2, ACIN1, ACKR3, ACOT13, ACOX3, ACOXL, ACSF3, ACSL5, ACSS2, ACTA1, ACTN4, ACVR1B, ADA, ADAM30, ADAMTS6, ADAMTSL3, ADAR, ADCY9, ADD1, ADGRE1, ADGRG5, ADK, ADPRM, ADSL, AEBP2, AFG3L2, AGA, AGFG2, AGO3, AGPAT4, AGRN, AHI1, AHRR, AIDA, AK4, AKAP13, AKAP6, AKAP9, AKNA, ALG10B, ALYREF, AMBRA1, AMHR2, AMMECR1, AMZ2, ANAPC10, ANAPC11, ANAPC16, ANAPC5, ANGPT1, ANGPTL1, ANGPTL7, ANK3, ANKDD1A, ANKH, ANKHD1, ANKLE2, ANKRD11, ANKRD17, ANKRD22, ANKRD28, ANKRD33B, ANKRD36, ANKRD40, ANTXR1, ANXA5, ANXA7, AOAH, AOPEP, AP1B1, AP1G1, AP2A2, AP2S1, AP3S1, AP4E1, AP4S1, APBA1, APBB1IP, APOH, APOL1, ARAP2, ARF6, ARFGAP3, ARFGEF1, ARFGEF2, ARHGAP25, ARHGAP26, ARHGAP35, ARHGAP45, ARHGAP6, ARHGAP9, ARHGDIA, ARHGEF2, ARID1A, ARID5B, ARIH1, ARK2N, ARL1, ARL16, ARL2, ARL3, ARL4C, ARL6IP1, ARL8B, ARNT, ARPC4-TTLL3, ARRDC2, ARSA, ASAP1, ASB11, ASB2, ASB8, ASPH, ASXL1, ASXL2, ATAD3A, ATF7IP, ATG10, ATG14, ATG16L1, ATG7, ATM, ATN1, ATP11B, ATP1B3, ATP2C1, ATP5F1B, ATP5PB, ATP6V0A4, ATP6V1C1, ATP6V1G3, ATP6V1H, ATP8B4, ATRAID, ATRIP, ATRNL1, ATRX, ATXN7, ATXN7L1, AUH, AVL9, AWAT2, B2M, B3GAT3, B3GNT2, B3GNT3, B3GNT4, B3GNT9, B4GALNT4, B4GALT3, BABAM2, BACH2, BANP, BATF, BAZ1A, BAZ1B, BBS1, BBS2, BCAS1, BCAS4, BCAT1, BCL11B, BCL2, BCL2L1, BECN1, BEND3, BHLHE40, BICDL1, BIRC5, BIRC6, BLTP3B, BMAL1, BMP2K, BOP1, BORCS5, BPTF, BRAF, BRCA1, BRCC3, BRD10, BRD4, BRF1, BRIP1, BRSK1, BSCL2, BTG1, BTG3, BTLA, BZW2, C10orf143, C14orf93, C19orf12, C1QTNF3, C1orf105, C1orf159, C20orf144, C2CD3, C2orf69, C3orf62, C4BPA, C4orf33, C4orf51, C6orf118, C6orf120, C6orf58, CA6, CABCOCO1, CACNA1A, CACNA1C, CACYBP, CAGE1, CALML4, CALR, CAMK1D, CAMK2D, CAMK4, CAMKMT, CAMSAP1, CANX, CAPN13, CAPN5, CAPN8, CARD10, CARD11, CARD19, CARD8, CARMIL2, CASC3, CASP10, CASP8, CASP8AP2, CASS4, CAST, CATSPERB, CBFA2T2, CBL, CBLB, CBLL1, CCDC102A, CCDC121, CCDC126, CCDC157, CCDC57, CCDC69, CCDC7, CCDC71L, CCDC77, CCDC83, CCDC88C, CCDC90B, CCDC91, CCM2, CCND3, CCNE1, CCNE2, CCNT2, CCSER1, CCT5, CD109, CD2, CD22, CD226, CD244, CD248, CD27, CD274, CD28, CD38, CD3G, CD47, CD48, CD52, CD53, CD55, CD6, CD68, CD96, CDC40, CDC42, CDC42EP3, CDC42SE2, CDCA4, CDH13, CDIPT, CDK17, CDK5RAP2, CDK6, CDKAL1, CDKL1, CDKL3, CDKL4, CDS1, CDYL, CDYL2, CEACAM21, CELF1, CEP128, CEP131, CEP192, CEP350, CEP41, CEP43, CEP57L1, CEP85L, CEP95, CERT1, CES4A, CFAP95, CFLAR, CGAS, CGGBP1, CHAC1, CHAF1A, CHCHD2, CHD3, CHD6, CHD8, CHEK1, CHMP3, CHMP6, CHRNA1, CHRNA10, CHRNB1, CHST1, CHST11, CHSY1, CHURC1, CIAO3, CILP2, CIZ1, CKLF-CMTM1, CLASP2, CLDND2, CLEC16A, CLEC2B, CLIC5, CLIP4, CLSTN1, CMTM7, CNBP, CNKSR2, CNKSR3, CNMD, CNOT2, CNOT6, CNOT6L, CNOT7, CNP, CNTRL, COA1, COG3, COG5, COL2A1, COLQ, COMT, COP1, COPE, CORO1A, CORO1C, COX6B1, CPNE1, CPSF2, CPZ, CRAMP1, CREBRF, CREM, CRIPT, CRTC3, CRYZ, CS, CSF2, CSGALNACT1, CSMD3, CSNK1A1, CSNK2A1, CSRNP2, CSTB, CTDSPL2, CTNND2, CUBN, CUL4A, CUL5, CXCR4, CXXC1, CXXC5, CYBC1, CYFIP2, CYGB, CYLD, CYP7B1, CYTH1, CYTIP, CYYR1, DAD1, DAG1, DAP3, DAZAP1, DAZL, DBNDD2, DCAF17, DCAF7, DCDC2, DCPH1, DCPS, DCTN4, DCTN6, DCUN1D4, DCUN1D5, DDHD1, DDIT4, DDR1, DDX27, DDX31, DDX47, DDX54, DDX6, DEDD2, DEF6, DENND3, DEPDC5, DGKA, DGLUCY, DHRS9, DHTKD1, DHX33, DHX35, DIAPH1, DIDO1, DIMT1, DIP2B, DIXDC1, DLAT, DLD, DLG4, DLGAP1, DMAC1, DNAJB14, DNAJC11, DNAJC12, DNAJC13, DNAJC5B, DNASE1L2, DNM1, DNM3, DNMBP, DNMT1, DOCK11, DOK1, DOLK, DOP1A, DPP4, DPP7, DPP8, DPYD, DPYSL3, DRAP1, DRC11, DRD3, DRG1, DSCAML1, DSCC1, DSN1, DTNBP1, DTWD1, DTYMK, DUS1L, DUSP14, DUSP16, DUSP22, DUSP4, DUSP5, DUSP6, DVL2, DYM, DYNC1H1, DYNLRB2, DYRK1A, EBAG9, EBLN2, ECD, ECSCR, ECSIT, EDEM1, EDEM3, EED, EEF1AKMT2, EEF1G, EEIG1, EFCC1, EFHC2, EHMT1, EID2, EIF1AD, EIF2AK3, EIF2B2, EIF2B3, EIF2B5, EIF3A, EIF3H, EIF3L, EIF4E, EIF4G1, EIF4G3, ELF4, ELL2, ELMO1, ELOC, ELOVL4, ELOVL7, ELP3, EMC2, EMILIN2, EMP3, ENDOV, ENTHD1, EOMES, EP400, EPAS1, EPB41, EPC1, EPHA4, EPHB6, EPS8L3, ERCC3, ERF, ERI1, ERP27, ERRFI1, ESD, ESRP2, ESYT2, ETFA, ETS1, EVI5, EVL, EWSR1, EXOC1, EXOC2, EXOC3, EXOSC8, EXT2, EYA3, EYS, FAAP100, FAM107B, FAM117B, FAM120B, FAM13B, FAM162B, FAM168A, FAM241A, FAM76B, FAM9B, FAN1, FANCA, FASLG, FASTKD1, FAT3, FBLN7, FBRSL1, FBXO11, FBXO28, FBXO30, FBXO31, FBXO32, FBXO38, FBXO9, FBXW5, FBXW7, FCHO1, FCHSD2, FDX2, FECH, FEM1C, FER, FEZ2, FGF1, FGF16, FGFR1OP2, FIBP, FKBP11, FKBP5, FKTN, FLNA, FLRT1, FLRT3, FLT3LG, FMNL1, FN3KRP, FNBP1, FNBP4, FOSL1, FOXJ1, FOXK1, FOXN3, FOXP1, FPGS, FRA10AC1, FRAT2, FRG1, FRG2, FRMD3, FRMD4A, FRS2, FRYL, FTH1, FUNDC2, FUT8, FXYD6-FXYD2, FYB1, FYN, G2E3, G3BP1, GAB3, GABBR2, GAK, GALC, GALE, GALM, GALNT11, GALNT2, GALNT5, GALNT7, GALNTL6, GALT, GANAB, GAPDH, GARIN3, GASK1B, GATAD1, GBE1, GBF1, GBP2, GCA, GCFC2, GCH1, GCLC, GCLM, GCSAM, GDAP1, GDNF, GDPD3, GFAP, GFI1, GFOD1, GGA1, GIMAP2, GIMAP4, GIMAP5, GIMAP7, GLB1, GLCCI1, GLRX3, GLS, GM2A, GMNN, GNA12, GNA13, GNA15, GNB1, GNB1L, GNG13, GNG4, GNL3L, GOLGA1, GOLGA3, GOLGA5, GOLGB1, GOLPH3, GORASP2, GOSR1, GPATCH8, GPBP1, GPM6A, GPR107, GPR108, GPR146, GPR18, GPR45, GPR68, GPRIN3, GPS2, GRAMD4, GRAP2, GRB2, GRID1, GRK2, GRK4, GRK6, GRM5, GRSF1, GSG1L, GSPT2, GSTA4, GTF2A2, GTF2E2, GTF2H3, GTF3A, GTPBP1, GYPC, GZMB, H1-2, H1-3, H2AZ2, H2BC5, H3-5, H4C11, H4C13, HADHB, HAGH, HAS3, HAX1, HBP1, HBS1L, HCCS, HDAC4, HDIP1, HECA, HECTD1, HELB, HEMK2, HERC1, HERC6, HEXD, HGF, HGSNAT, HIF1A, HIPK3, HIRA, HIVEP1, HIVEP2, HIVEP3, HK2, HK3, HLA-A, HLA-B, HLA-DMA, HLA-DRB1, HLA-E, HLX, HMBOX1, HMG20A, HMGXB4, HMX1, HNRNPA1L2, HNRNPA3, HNRNPH2, HNRNPH3, HNRNPUL1, HORMAD2, HP1BP3, HPCAL1, HPDL, HPS4, HPS5, HRH1, HS3ST3B1, HSF1, HSPA4, HSPE1, HTR4, HTR5A, HTT, HUS1, HUWE1, HYAL1, HYCC1, IARS2, IBTK, ICOSLG, IER2, IER3, IFI27L1, IFI30, IFI44, IFITM10, IFITM3, IFNG, IFNLR1, IFRD1, IFT38, IFT56, IFT88, IGF1R, IGFALS, IGFBP6, IGSF11, IKZF1, IKZF2, IKZF3, IL12RB1, IL15, IL16, IL17C, IL17REL, IL18BP, IL21, IL26, IL2RA, IL32, IL7R, ILF3, ILKAP, IMPG2, INKA2, INPP4A, INPP4B, INPP5E, INPP5F, INSIG1, INTS2, INTS6, INTS6L, INTS8, IP6K1, IP6K2, IPO8, IQGAP2, IREB2, IRF4, IST1, ISX, ITGA6, ITGAE, ITGAL, ITGB3BP, ITGB7, ITK, ITPKA, ITPR1, ITSN2, JAK2, JAK3, JAKMIP1, JARID2, JMJD8, KANK1, KANSL3, KAT6A, KAT6B, KATNAL1, KCMF1, KCNA2, KCNH8, KCNK5, KCNT2, KCNV2, KCTD11, KCTD16, KDM2A, KDM5D, KDM6A, KDM6B, KEAP1, KHDRBS2, KIAA0040, KIAA0319L, KIAA0586, KIF21A, KIF22, KIF2A, KIF2C, KIF5B, KIFC1, KIFC2, KIN, KISS1R, KLC2, KLF10, KLF13, KLF4, KLF6, KLHDC7B, KLHL18, KLHL2, KLHL22, KLHL23, KLHL32, KLHL7, KLHL8, KLRB1, KMT2E, KMT5B, KNTC1, KPNB1, KRCC1, KRT7, KSR1, KTN1, LAMB4, LAMTOR4, LANCL2, LARGE2, LARP4, LARP7, LBH, LBR, LCA5, LCK, LCORL, LDB1, LDLRAD4, LEF1, LEMD3, LGALS3, LHX9, LIF, LIMD2, LIME1, LIN28B, LIN52, LIN54, LIPT1, LITAF, LMBRD1, LMF1, LMO7, LMTK3, LNPEP, LNPK, LONRF1, LPAR6, LPIN2, LPP, LPXN, LRBA, LRCH1, LRFN5, LRRC1, LRRC14, LRRC27, LRRC32, LRRC7, LRRC74A, LRRC8A, LRRC8D, LRRFIP1, LSG1, LSM14A, LSM2, LSM4, LTA4H, LTN1, LUC7L, LUC7L3, LY75-CD302, LY86, LYPLA1, LYRM7, MACF1, MACO1, MAD2L1, MAF, MAGED1, MAK16, MAML3, MAN1B1, MAN1C1, MANBA, MAOA, MAP3K2, MAP3K7, MAP4K1, MAP4K3, MAP4K4, MAP6D1, MAPK1, MAPK1IP1L, MAPKAPK3, MAPKBP1, MAPRE2, MARCHF8, MARK2, MAT2B, MATR3, MB21D2, MBD5, MBP, MCTP2, MDC1, MDFIC, MEAK7, MECP2, MED1, MED13L, MED14, MED4, MED7, MEF2D, MEIG1, METTL13, METTL14, METTL16, METTL25, MFHAS1, MFSD6, MFSD8, MGAT1, MGME1, MICA, MICAL2, MIER2, MISO1, MKNK1, MKNK2, MKRN1, MKRN2, MLEC, MLLT6, MLXIP, MMAA, MMP20, MMP23B, MMS19, MORN3, MPDU1, MPEG1, MPHOSPH6, MPHOSPH8, MPHOSPH9, MRGBP, MRPL1, MRPL24, MRPS18B, MRPS27, MRPS6, MRPS9, MSH5, MSL1, MTERF3, MTG1, MTMR10, MTMR12, MTMR3, MTO1, MTR, MTRF1, MUC22, MUCL1, MVD, MYB, MYH7, MYH9, MYL6B, MYLK4, MYO18A, MYO1E, MYO1G, MYOM2, MZF1, N4BP2L2, NAB1, NADK, NAPB, NAPSA, NARF, NAV3, NBAS, NBEAL1, NBPF20, NBR1, NCAM1, NCAM2, NCAPD3, NCAPH, NCKAP1L, NCOA2, NCOA3, NCOA4, NCOA7, NCOR1, NDC80, NDFIP1, NDFIP2, NDUFAB1, NDUFB1, NDUFS4, NDUFS6, NDUFS7, NDUFV2, NECAP1, NEDD8-MDP1, NEK1, NELL2, NEURL3, NF1, NF2, NFAT5, NFATC2, NFATC3, NFE2L3, NFIC, NFIX, NFKB1, NFKBIL1, NFKBIZ, NFU1, NFX1, NFYA, NHS, NIN, NINJ2, NIPBL, NIPSNAP3B, NKAIN3, NKG7, NKX1-1, NKX2-4, NLK, NLRC5, NLRP7, NME2, NOA1, NOCT, NOL4, NOP2, NOSIP, NPAS3, NPLOC4, NPRL3, NPY2R, NQO1, NR2E3, NR4A2, NRDE2, NRG3, NRIP1, NRM, NRN1, NRXN3, NSD1, NSD2, NSD3, NSMAF, NT5C3A, NTNG2, NTRK1, NUB1, NUCKS1, NUDT15, NUDT2, NUDT4B, NUMB, NUP160, NUP214, NUP35, NUP50, NUP54, NUP85, NUP88, NUS1, NUTM2G, NXF1, NXPE3, OAZ1, OBSCN, ODF1, OGDH, OGFOD3, OLAH, OLFML2B, OMG, OPA1, OR2K2, OR2T10, OR4E2, OR52E4, ORAI1, ORAI2, ORC3, OS9, OSBPL2, OSBPL3, OSBPL8, OSTF1, OTP, OTUD4, OTULIN, P2RX2, P2RY12, P4HTM, PAAF1, PABPC1, PACS1, PAG1, PAIP1, PALM3, PAM, PAM16, PAN2, PANK3, PANK4, PARP11, PARP6, PARP8, PATL2, PAWR, PAX3, PAXIP1, PBRM1, PBX3, PBX4, PBXIP1, PCBP1, PCCB, PCDH18, PCDH9, PCM1, PCMTD1, PCNX1, PCSK9, PDCD4, PDE3B, PDE7A, PDE7B, PDIA6, PDIK1L, PDK1, PDS5B, PEAK1, PEG10, PELI1, PEX10, PFKFB3, PFKL, PGBD2, PGM2L1, PGS1, PHACTR4, PHF13, PHF14, PHF2, PHF21A, PHF3, PHF6, PHLDA1, PHLPP1, PHTF2, PIAS2, PIGN, PIGP, PIK3C2A, PILRB, PIM2, PIN4, PIP4K2A, PIP4K2B, PITPNC1, PITPNM3, PKD2L1, PKM, PKP4, PLAG1, PLCB4, PLCG2, PLCL1, PLCL2, PLEK, PLEKHA1, PLEKHF2, PLG, PLGRKT, PLK5, PLN, PMF1-BGLAP, PML, PMPCA, PMPCB, PMS1, PNPT1, PNRC2, POFUT1, POFUT2, POFUT3, POLA2, POLD1, POLD3, POLI, POLQ, POLR2A, POM121, POM121C, POTEA, POU2F2, POU4F2, POU5F1B, PPAN-P2RY11, PPARG, PPIB, PPID, PPIG, PPIL1, PPIL3, PPP1R12A, PPP1R15A, PPP1R16B, PPP2R5C, PPP3CC, PPP3R1, PPP4C, PPP4R2, PPP6R1, PPP6R2, PPP6R3, PPRC1, PPWD1, PRAG1, PRDM12, PRDM2, PRDM8, PREX1, PRF1, PRKACB, PRKAG1, PRKAG2, PRKAR2A, PRKCA, PRKCB, PRKCE, PRKCH, PRKCQ, PRKD3, PRKDC, PRKG1, PRKRIP1, PRMT2, PRMT7, PROC, PROK2, PRPF40B, PRPF6, PRPH2, PRPSAP2, PRR18, PRRC1, PRRC2C, PRTFDC1, PSMB8, PSMB9, PSMC3IP, PSMD13, PSMD14, PSME1, PSORS1C2, PSTPIP1, PTAR1, PTBP1, PTER, PTGER4, PTGES3, PTGIR, PTGIS, PTK2B, PTMA, PTOV1, PTPN21, PTPN3, PTPN6, PTPRA, PTPRC, PTPRE, PTPRJ, PTPRK, PTPRO, PTPRT, PURG, PWP2, PWWP2A, QRFPR, QRICH1, QSOX1, QSOX2, QTGAL, RAB11FIP1, RAB11FIP2, RAB11FIP3, RAB11FIP4, RAB22A, RAB24, RAB33B, RAB37, RAB3GAP2, RAB40C, RABEP1, RABEP2, RABGEF1, RAC1, RACK1, RAD23A, RAD50, RAD51B, RAD52, RAD9A, RALGAPB, RAP1A, RAP1B, RAP1GDS1, RAPGEF4, RAPGEF6, RARA, RARS2, RASA2, RASA3, RASGRP1, RASL10B, RASSF1, RASSF10, RASSF3, RB1CC1, RBBP4, RBL1, RBL2, RBM39, RBM5, RBM6, RBMS1, RC3H1, RCAN3, RECK, RELA, RELCH, RERE, RESF1, REV1, RFC5, RFLNB, RFTN1, RFX2, RFX3, RFX7, RFXAP, RGL2, RGS3, RGS8, RGS9, RHOF, RHOH, RICTOR, RIF1, RIN3, RIPOR2, RIT1, RITA1, RMDN3, RMP64, RNASE6, RNASEH1, RNF103-CHMP3, RNF125, RNF126, RNF138, RNF144B, RNF151, RNF157, RNF181, RNF213, RNF216, RNF223, RNF32, RNF4, RNFT1, RNH1, RNLS, ROCK1, RPA1, RPAP2, RPAP3, RPF1, RPL13, RPL22, RPL26, RPL35, RPL37A, RPL4, RPS2, RPS29, RPS5, RPS6KA1, RPS6KA3, RPS6KA5, RPS6KB2, RPS6KC1, RPS7, RPS9, RPTOR, RREB1, RTKN2, RUNDC1, RUNX1, RUNX2, RUNX3, RXRA, RXYLT1, RYR2, SACM1L, SAE1, SAFB2, SAMD4A, SAMD4B, SAP30BP, SARDH, SART1, SART3, SATB1, SAV1, SBF1, SBNO2, SC5D, SCAF8, SCAMP2, SCEL, SCFD1, SCGB3A1, SCLT1, SCN9A, SCX, SDK1, SDK2, SEC14L1, SEC14L2, SEC22C, SEC24C, SEC24D, SEC31B, SECTM1, SELL, SELPLG, SEMA3A, SEMA4D, SEMA6D, SENP6, SEPHS2, SERINC5, SERPINB1, SERPINB6, SERTAD2, SETBP1, SETD2, SETD5, SETMAR, SF1, SGCB, SGCD, SGK3, SGO1, SGPP1, SGTA, SH2D1A, SH2D3C, SH3BGRL2, SH3GL1, SH3GLB1, SH3PXD2B, SHBG, SHISA9, SIGLEC12, SIK3, SIN3A, SINHCAF, SIRPG, SIRT5, SKAP1, SKIC3, SLA, SLAIN2, SLAMF1, SLC11A1, SLC11A2, SLC12A6, SLC16A2, SLC18B1, SLC1A5, SLC20A1, SLC20A2, SLC24A3, SLC25A19, SLC25A26, SLC25A30, SLC25A33, SLC25A42, SLC2A1, SLC30A7, SLC30A9, SLC35D4, SLC35E3, SLC35F2, SLC35F4, SLC35G2, SLC37A2, SLC38A1, SLC43A3, SLC4A4, SLC4A8, SLC6A16, SLC71A2, SLC7A5, SLC7A6, SLC9A1, SLC9A9, SLCO4A1, SMAD2, SMAD3, SMAD4, SMAP1, SMAP2, SMARCA2, SMARCA5, SMARCC1, SMG6, SMG9, SMIM3, SMIM35, SMIM43, SMIM8, SMNDC1, SMURF1, SNAPC3, SNCAIP, SNRPG, SNTB1, SNX1, SNX14, SNX16, SNX19, SNX25, SNX4, SOAT1, SORL1, SOS1, SOX13, SP1, SP140L, SP4, SPAG1, SPATS2L, SPG11, SPHK2, SPIN4, SPINT2, SPMIP7, SPOCD1, SPOPL, SPRING1, SPTAN1, SPTBN1, SPTSSB, SPTY2D1, SRGAP2B, SRGN, SRP68, SRPK1, SRPK2, SRSF11, SRSF5, SRSF9, SS18, SSBP2, SSBP3, SSH2, SSH3, SST, SSU72, ST3GAL1, ST3GAL5, STAG1, STAMBPL1, STARD10, STARD13, STAT3, STAT4, STAT5B, STAU1, STH, STIM1, STIM2, STK17B, STK26, STK4, STMP1, STN1, STT3A, STT3B, STX8, SUCLA2, SUCLG2, SUFU, SUGCT, SUGT1, SUMF1, SUMO1, SUN2, SUN5, SUPT16H, SUPT20H, SUSD3, SUSD4, SUSD6, SYCE2, SYF2, SYNCRIP, SYNE2, SYNGR3, SYNGR4, SYNJ2BP-COX16, SYTL3, TAB2, TAC3, TACO1, TACSTD2, TAF1, TAF2, TAF4B, TALDO1, TANC2, TAP2, TARS1, TARS2, TASOR, TAX1BP1, TBC1D1, TBC1D14, TBC1D19, TBC1D22A, TBC1D2B, TBC1D32, TBCC, TBK1, TBL1XR1, TBX15, TBX21, TBXAS1, TC2N, TCF20, TCF25, TCF3, TCIRG1, TERB1, TEX30, TFDP1, TFRC, TG, TGFBR1, TGFBR2, TGFBR3, TGM5, THADA, THAP2, THEM4, THEMIS, THOC1, THTPA, TIGIT, TIMM44, TINF2, TIPARP, TKFC, TLE1, TLE4, TM9SF3, TMCC3, TMCO1, TMEM116, TMEM123, TMEM127, TMEM131, TMEM131L, TMEM161B, TMEM163, TMEM164, TMEM165, TMEM216, TMEM259, TMEM260, TMEM268, TMEM63A, TMEM64, TMEM65, TMEM80, TMPRSS15, TMPRSS6, TMSB4X, TMTC2, TNFAIP3, TNFAIP8, TNFRSF18, TNFRSF8, TNFSF10, TNFSF14, TNFSF18, TNIK, TNIP1, TNIP3, TNPO1, TNPO2, TNRC6B, TNRC6C, TNS4, TOMM20L, TONSL, TOP1, TOP1MT, TOP2B, TP63, TP73, TPGS1, TPGS2, TPH1, TPK1, TPM4, TPP2, TPPP, TPST1, TPST2, TRA2B, TRABD2A, TRAF1, TRAF3IP3, TRAF4, TRAF5, TRANK1, TRAP1, TRAPPC11, TRAPPC3L, TRERF1, TRIB1, TRIM37, TRIM52, TRIM68, TRIM8, TRIO, TRMO, TRMT1, TRNT1, TRPC4, TRPC4AP, TRPS1, TSBP1, TSC2, TSC22D3, TSC22D4, TSEN2, TSHZ1, TSLIG1, TSLIG3B, TSTD2, TTC14, TTC3, TTC7A, TTC7B, TTC9C, TTI2, TTLL12, TUB, TUBA1B, TULP3, TULP4, TUSC3, TUT4, TWIST2, TXNDC16, TXNDC17, TXNDC2, U2AF1, UBA2, UBA3, UBA7, UBASH3B, UBE2G1, UBE2H, UBE2I, UBE2J2, UBE2N, UBE2W, UBE4B, UBL3, UBQLN2, UBR1, UBR5, UBXN11, UFC1, UFL1, UHRF2, UNC79, UNK, UNKL, UPF2, UPK1A, UQCC1, UQCC2, URB1, URI1, USP15, USP16, USP25, USP40, USP45, USP47, USP48, USP50, USP6NL, USP9X, UTP4, VANGL2, VARS1, VAV1, VCAM1, VCP, VEZF1, VIL1, VIRMA, VMP1, VOPP1, VPS13C, VPS13D, VPS35L, VPS39, VPS8, VRK2, VWCE, VXN, WAPL, WDHD1, WDR1, WDR37, WDR4, WDR62, WDR7, WDR70, WDR82, WDR90, WIPF1, WNK4, WWC1, XCR1, XK, XKR8, XPO4, XPO7, XRCC3, XRCC6, XRRA1, XXYLT1, XYLT1, YEATS4, YPEL3, YTHDF1, YTHDF2, ZBED6, ZBTB14, ZBTB25, ZBTB32, ZBTB38, ZBTB4, ZBTB46, ZC3H12A, ZC3H13, ZC3H15, ZC3H18, ZC3H4, ZC3H6, ZC3HAV1, ZCCHC2, ZCCHC4, ZCCHC7, ZDHHC13, ZDHHC14, ZDHHC21, ZDHHC9, ZEB1, ZFAND3, ZFAT, ZFP36, ZFP36L2, ZFP91, ZFYVE16, ZFYVE21, ZGPAT, ZHX1, ZHX3, ZMYM1, ZMYM6, ZMYND11, ZMYND19, ZNF132, ZNF160, ZNF184, ZNF207, ZNF217, ZNF232, ZNF236, ZNF250, ZNF251, ZNF276, ZNF280D, ZNF292, ZNF317, ZNF318, ZNF331, ZNF365, ZNF367, ZNF395, ZNF426, ZNF432, ZNF441, ZNF445, ZNF451, ZNF460, ZNF48, ZNF490, ZNF529, ZNF541, ZNF544, ZNF546, ZNF562, ZNF572, ZNF598, ZNF609, ZNF611, ZNF623, ZNF644, ZNF668, ZNF683, ZNF688, ZNF707, ZNF708, ZNF717, ZNF721, ZNF736, ZNF747, ZNF750, ZNF780A, ZNF780B, ZNF79, ZNF799, ZNF80, ZNF81, ZNF827, ZNF831, ZNF92, ZNRF1, ZSCAN5A, ZW10
Column: mmc2.xlsx-Supplementary_Table_3-Unnamed_6
Caption: Supplementary material 2

Paper: PMC6116345
